Source: Rummagene, which extracts columns of genes from supplementary tables. Genes are given as human symbols even where the study used another organism, and not in the table's order.

Genes (21): TNFRSF13B CD80 CD28 CD79B CD27 CD8A CD38 CD4 FCER2 CXCR5 CR2 CD19 FAS CXCR3 CCR6 IL7R CD86 CD69 CCR7 CCR10 CCR4
Column: Data_Sheet_1.docx-0-Antibody
Caption: and T cells was performed by 11-color flow cytometry using fluorochrome-conjugated antibodies listed in **Table S1**  Click here for additional data file

Paper: PMC6417458
